Paper: PMC9973344
Gene lists read by software from the paper's tables and supplementary files (Rummagene). Names were converted to human gene symbols, whatever the organism studied; row order is not kept.

Column: mbio.03231-22-st003.xlsx-all_data_726_proteins-Unnamed_84
Genes (619): ABCD3 ABCE1 ABCF2 ACAT1 ACLY ACO2 ADRM1 AGK AHCY AK2 ALAS1 ALB ALDH18A1 ALDOA ALDOC ALYREF ANP32B APRT AQP5 ARG1 ARGLU1 ARHGDIA ARL6IP4 ATAD3A ATAD3B ATP2A2 ATP5F1A ATP5F1B ATP5F1C ATP5F1D ATP5MF ATP5MG ATP5MK ATP5PB ATP5PO AZI2 BANF1 BCAP31 BCAS2 BCLAF1 BLMH BSG BTF3 BUB3 C1QBP C1orf35 CACTIN CACYBP CAD CALML5 CALR CALU CANX CAPRIN1 CAPZA1 CAT CBS CBX3 CCAR2 CCDC47 CCT2 CCT3 CCT4 CCT5 CCT6A CCT7 CCT8 CDV3 CFL1 CHCHD3 CHORDC1 CHTOP CKB CKM CLTC CNBP CNN3 COL12A1 COL1A1 COPS3 COX17 COX4I1 COX6B1 COX6C COXFA4 CSE1L CSTB CTBS CTTNBP2NL DARS1 DAZAP1 DCD DCTPP1 DDB1 DDOST DDX1 DDX17 DDX18 DDX21 DDX41 DDX46 DDX5 DGCR8 DHX15 DHX9 DNAJA1 DNAJA2 DNAJC19 DNAJC7 DNASE2B DPM1 DROSHA DSC1 DSG1 DSP DSTN DUSP11 DYNC1H1 ECHS1 EEF1B2 EEF1D EEF1G EEF2 EFTUD2 EIF2S1 EIF3A EIF3B EIF3D EIF3F EIF3H EIF3I EIF3L EIF3M EIF4A1 EIF4A3 EIF4G1 EIF4H EIF6 ELAVL1 ELOB ELOC EMD ENO1 ENO3 EPRS1 ERH ERP44 ESD ETFB EWSR1 FABP5 FAF2 FAM133B FAM162A FAR1 FARSA FASN FBL FDX2 FEN1 FGD6 FGFR1OP2 FH FHL2 FKBP3 FKBP4 FLG FLG2 FLNA FUBP1 FUS GANAB GAPDH GART GCN1 GDI2 GLO1 GLUD1 GOLGA3 GOLGB1 GPI GRN GSPT1 GSTO1 GSTP1 GTF2I GTPBP4 H1-10 H1-2 H1-5 H2AC21 H4C1 HADHA HADHB HBA1 HINT1 HMGB1 HMGB2 HMGB3 HNRNPA2B1 HNRNPA3 HNRNPAB HNRNPC HNRNPD HNRNPF HNRNPH1 HNRNPH2 HNRNPK HNRNPL HNRNPM HNRNPR HNRNPU HNRNPUL1 HRNR HSD17B10 HSP90AA1 HSP90B1 HSPA4 HSPA5 HSPA8 HSPA9 HSPB1 HSPD1 HSPE1 HSPH1 IARS1 IDH1 IGF2BP1 ILF2 ILF3 IMMT IMPDH2 IPO5 IRS4 JUP KARS1 KCTD3 KHDRBS1 KHSRP KIF23 KLHDC10 KLHL22 KPLCE KPNA2 KPNB1 KPRP KRT1 KRT10 KRT14 KRT16 KRT17 KRT19 KRT2 KRT3 KRT4 KRT5 KRT6A KRT77 KRT78 KRT80 KRT9 LARP1 LDHA LDHB LGALS7 LMNA LMNB1 LRPPRC LRRC59 LSM14A LUC7L LUC7L2 LUC7L3 MACROH2A1 MACROH2A2 MARCKS MARCKSL1 MAT2A MATR3 MB MCM4 MCM6 MDH1 MDH2 MKRN2 MOB4 MRPL37 MRPL51 MRPS21 MRPS22 MRPS34 MRPS7 MTCL1 MTG2 MTHFD1 MYH2 MYH6 MYH7 MYL11 NAA10 NAA50 NACA NAP1L1 NASP NAT10 NBEAL1 NEDD1 NEDD8 NME1 NOLC1 NONO NOP14 NOP2 NOP56 NOP58 NPM1 NSUN2 NUCLEOLIN NUDC NUDT21 OAT OPA1 OTUB1 P4HB PA2G4 PABPC1 PABPC4 PABPN1 PAICS PARK7 PARP1 PCBP1 PCMT1 PCMTD2 PCNA PDCD5 PDIA3 PDIA4 PDIA6 PFN1 PFN2 PGAM5 PGK1 PHB1 PHB2 PHGDH PHKG2 PHPT1 PKM PKP1 PNN PNP POLDIP3 POSTN PPA1 PPIA PPP2R1A PRDX1 PRDX2 PRDX3 PRDX6 PRKCSH PRKDC PRMT1 PRPF19 PRPF38B PRPF40A PSAT1 PSMA3 PSMA5 PSMA6 PSMB1 PSMB5 PSMB6 PSMC1 PSMC4 PSMC5 PSMC6 PSMD14 PSMD2 PSMD3 PSMD4 PSMD7 PTBP1 PTCHD3 PTGES3 PTMA PUF60 RAB21 RACGAP1 RACK1 RAN RANBP1 RANGAP1 RBBP4 RBBP6 RBM14 RBM25 RBM39 RBX1 RCC2 RCN1 RNPS1 ROCK2 RP9 RPA3 RPL10A RPL11 RPL12 RPL13 RPL13A RPL14 RPL15 RPL17 RPL18 RPL18A RPL19 RPL21 RPL22 RPL23 RPL23A RPL24 RPL27 RPL27A RPL28 RPL29 RPL3 RPL30 RPL31 RPL32 RPL35 RPL35A RPL36 RPL37A RPL38 RPL4 RPL5 RPL6 RPL7 RPL7A RPL8 RPL9 RPLP1 RPLP2 RPN1 RPN2 RPS11 RPS12 RPS13 RPS14 RPS15A RPS16 RPS17 RPS18 RPS19 RPS2 RPS20 RPS21 RPS23 RPS24 RPS25 RPS27 RPS27L RPS28 RPS29 RPS3 RPS3A RPS4X RPS5 RPS6 RPS7 RPS8 RPS9 RPSA RSL1D1 RSRC2 RTN4 RTRAF RUVBL1 RUVBL2 RYR2 S100A11 S100A6 S100A8 S100A9 SAP18 SBSN SCAMP3 SDHA SEC61B SERBP1 SERPINH1 SF3A1 SF3B1 SF3B2 SF3B3 SF3B4 SF3B6 SFN SFPQ SFXN3 SHKBP1 SHMT2 SIKE1 SLC16A1 SLC1A5 SLC25A1 SLC25A10 SLC25A11 SLC25A3 SLC25A4 SLC25A5 SLC25A6 SLIRP SLMAP SND1 SNRNP70 SNRPD1 SNRPD3 SNRPE SNRPF SNU13 SNW1 SOD1 SPECC1 SREK1IP1 SRPRB SRRM1 SRRM2 SRSF1 SRSF10 SRSF11 SRSF3 SRSF7 SRSF9 SSB SSBP1 SSR4 SSRP1 STIP1 STOML2 STRAP STRIP1 STRN STRN3 SUB1 SUCLG1 SUGT1 SUPT16H SYNCRIP TAF6L TAGLN2 TALDO1 TARDBP TBCA TCOF1 TCP1 TECR TFAM TFRC TGM3 THRAP3 TKT TLN1 TMA7 TMED10 TMED2 TMED9 TMPO TMSB10 TOMM7 TOP1 TOP2A TPI1 TPR TRAP1 TRIM28 TRMT10C TTC21B TUBB TUBB2A TUBB2B TUBB3 TUFM TXN TYMS U2AF1 U2SURP UBA1 UBTF UQCRC1 UQCRC2 UQCRH USP48 UTS2 VARS1 VCP VDAC1 VDAC2 VDAC3 VIM WTAP XPO1 XRCC5 XRCC6 XRN2 YARS1 YBX1 YBX3 YTHDF2 YWHAB YWHAE YWHAG YWHAH YWHAQ YWHAZ ZBED4 ZNF318 ZNF646

Column: mbio.03231-22-st003.xlsx-all_data_726_proteins-Unnamed_89
Genes (692): ABCD3 ABCE1 ABCF2 ACAT1 ACLY ACO2 ACTA1 ACTG1 ACTN4 ADRM1 AGK AHCY AK2 ALAS1 ALB ALDH18A1 ALDOA ALDOC ALYREF ANP32B ANXA2 APRT AQP5 ARF3 ARG1 ARGLU1 ARHGDIA ARL6IP4 ATAD3A ATAD3B ATP1A1 ATP2A2 ATP5F1A ATP5F1B ATP5F1C ATP5F1D ATP5MF ATP5MG ATP5MK ATP5PB ATP5PO AZI2 BANF1 BCAP31 BCAS2 BCLAF1 BLMH BSG BTF3 BUB3 C1QBP C1orf35 CACTIN CACYBP CAD CALML5 CALR CALU CANX CAPRIN1 CAPZA1 CAT CBS CBX3 CCAR2 CCDC47 CCT2 CCT3 CCT4 CCT5 CCT6A CCT7 CCT8 CDK1 CDV3 CFL1 CHCHD3 CHORDC1 CHTOP CKB CKM CLTC CNBP CNN3 COL12A1 COL1A1 COPS3 COX17 COX4I1 COX6B1 COX6C COXFA4 CSE1L CSTB CTBS CTPS1 CTTNBP2NL DARS1 DAZAP1 DCD DCTPP1 DDB1 DDOST DDX1 DDX17 DDX18 DDX21 DDX39A DDX3X DDX41 DDX46 DDX5 DGCR8 DHX15 DHX9 DNAJA1 DNAJA2 DNAJC19 DNAJC7 DNASE2B DPM1 DROSHA DSC1 DSG1 DSP DSTN DUSP11 DYNC1H1 DYNLL1 ECHS1 EEF1A1 EEF1B2 EEF1D EEF1G EEF2 EFTUD2 EIF1 EIF1AX EIF2S1 EIF3A EIF3B EIF3C EIF3D EIF3F EIF3H EIF3I EIF3L EIF3M EIF4A1 EIF4A3 EIF4G1 EIF4H EIF5A EIF6 ELAVL1 ELOB ELOC EMD ENO1 ENO3 EPRS1 ERH ERP44 ESD ETFB EWSR1 FABP5 FAF2 FAM133B FAM162A FAR1 FARSA FASN FBL FDX2 FEN1 FGD6 FGFR1OP2 FH FHL2 FKBP3 FKBP4 FLG FLG2 FLNA FUBP1 FUS GANAB GAPDH GART GCN1 GDI2 GLO1 GLUD1 GOLGA3 GOLGB1 GPI GRK6 GRN GSPT1 GSTO1 GSTP1 GTF2I GTPBP4 H1-10 H1-2 H1-4 H1-5 H2AC18 H2AC21 H2AC6 H2AX H2AZ2 H2BC13 H2BC3 H3C1 H4C1 HADHA HADHB HBA1 HBB HDAC1 HINT1 HMGB1 HMGB2 HMGB3 HNRNPA1 HNRNPA2B1 HNRNPA3 HNRNPAB HNRNPC HNRNPD HNRNPF HNRNPH1 HNRNPH2 HNRNPK HNRNPL HNRNPM HNRNPR HNRNPU HNRNPUL1 HRNR HSD17B10 HSP90AA1 HSP90AB1 HSP90B1 HSPA1A HSPA4 HSPA5 HSPA6 HSPA8 HSPA9 HSPB1 HSPD1 HSPE1 HSPH1 IARS1 IDH1 IGF2BP1 IGLL5 ILF2 ILF3 IMMT IMPDH2 ING4 IPO5 IRS4 JUP KARS1 KCTD3 KHDRBS1 KHSRP KIF23 KLHDC10 KLHL22 KPLCE KPNA2 KPNB1 KPRP KRT1 KRT10 KRT14 KRT16 KRT17 KRT19 KRT2 KRT3 KRT4 KRT5 KRT6A KRT74 KRT77 KRT78 KRT80 KRT9 LARP1 LDHA LDHB LGALS7 LMNA LMNB1 LRPPRC LRRC59 LSM14A LUC7L LUC7L2 LUC7L3 MACROH2A1 MACROH2A2 MARCKS MARCKSL1 MAT2A MATR3 MB MCM4 MCM6 MDH1 MDH2 MKRN2 MOB4 MRPL37 MRPL51 MRPS21 MRPS22 MRPS34 MRPS7 MTCL1 MTG2 MTHFD1 MYH2 MYH4 MYH6 MYH7 MYH9 MYL11 MYL6 NAA10 NAA50 NACA NAP1L1 NASP NAT10 NBEAL1 NEDD1 NEDD8 NKAP NME1 NME2 NOLC1 NONO NOP14 NOP2 NOP56 NOP58 NPM1 NSUN2 NUCLEOLIN NUDC NUDT21 OAT OPA1 OTUB1 P4HB PA2G4 PABPC1 PABPC4 PABPN1 PAICS PARK7 PARP1 PCBP1 PCBP2 PCMT1 PCMTD2 PCNA PDCD5 PDIA3 PDIA4 PDIA6 PFN1 PFN2 PGAM1 PGAM5 PGK1 PHB1 PHB2 PHGDH PHKG2 PHPT1 PKM PKP1 PLEC PNN PNP POLDIP3 POSTN PPA1 PPIA PPP2CA PPP2R1A PRDX1 PRDX2 PRDX3 PRDX6 PRKCSH PRKDC PRMT1 PRPF19 PRPF38B PRPF40A PSAT1 PSMA3 PSMA5 PSMA6 PSMA7 PSMB1 PSMB5 PSMB6 PSMC1 PSMC4 PSMC5 PSMC6 PSMD14 PSMD2 PSMD3 PSMD4 PSMD7 PTBP1 PTCHD3 PTGES3 PTMA PUF60 RAB10 RAB1A RAB21 RAB6A RAC1 RACGAP1 RACK1 RAN RANBP1 RANGAP1 RBBP4 RBBP6 RBM14 RBM25 RBM39 RBMX RBX1 RCC2 RCN1 RHOA RNPS1 ROCK2 RP9 RPA3 RPL10 RPL10A RPL11 RPL12 RPL13 RPL13A RPL14 RPL15 RPL17 RPL18 RPL18A RPL19 RPL21 RPL22 RPL23 RPL23A RPL24 RPL26 RPL27 RPL27A RPL28 RPL29 RPL3 RPL30 RPL31 RPL32 RPL35 RPL35A RPL36 RPL36AL RPL37A RPL38 RPL39 RPL4 RPL5 RPL6 RPL7 RPL7A RPL8 RPL9 RPLP0 RPLP1 RPLP2 RPN1 RPN2 RPS10 RPS11 RPS12 RPS13 RPS14 RPS15A RPS16 RPS17 RPS18 RPS19 RPS2 RPS20 RPS21 RPS23 RPS24 RPS25 RPS26 RPS27 RPS27A RPS27L RPS28 RPS29 RPS3 RPS3A RPS4X RPS5 RPS6 RPS7 RPS8 RPS9 RPSA RSL1D1 RSRC2 RTN4 RTRAF RUVBL1 RUVBL2 RYR2 S100A11 S100A6 S100A8 S100A9 SAFB SAP18 SBSN SCAMP3 SDHA SEC61A1 SEC61B SERBP1 SERPINH1 SET SF3A1 SF3B1 SF3B2 SF3B3 SF3B4 SF3B6 SFN SFPQ SFXN3 SHKBP1 SHMT2 SIKE1 SLC16A1 SLC1A5 SLC25A1 SLC25A10 SLC25A11 SLC25A12 SLC25A3 SLC25A4 SLC25A5 SLC25A6 SLIRP SLMAP SMARCA5 SND1 SNRNP70 SNRPB SNRPD1 SNRPD3 SNRPE SNRPF SNU13 SNW1 SOD1 SPECC1 SREK1IP1 SRPRB SRRM1 SRRM2 SRSF1 SRSF10 SRSF11 SRSF3 SRSF6 SRSF7 SRSF9 SSB SSBP1 SSR4 SSRP1 STIP1 STK26 STMN1 STOML2 STRAP STRIP1 STRN STRN3 SUB1 SUCLG1 SUGT1 SUMO2 SUPT16H SYNCRIP TAF6L TAGLN2 TALDO1 TARDBP TBCA TCOF1 TCP1 TECR TFAM TFRC TGM3 THRAP3 TIMM23 TKT TLN1 TMA7 TMED10 TMED2 TMED9 TMPO TMSB10 TOMM7 TOP1 TOP2A TPI1 TPM3 TPR TRAP1 TRIM28 TRMT10C TTC21B TUBA1C TUBB TUBB2A TUBB2B TUBB3 TUBB4B TUFM TXN TYMS U2AF1 U2SURP UBA1 UBE2N UBTF UQCRC1 UQCRC2 UQCRH USP48 UTS2 VARS1 VCP VDAC1 VDAC2 VDAC3 VIM WTAP XPO1 XRCC5 XRCC6 XRN2 YARS1 YBX1 YBX3 YTHDF2 YWHAB YWHAE YWHAG YWHAH YWHAQ YWHAZ ZBED4 ZNF318 ZNF646

Column: mbio.03231-22-st003.xlsx-filtered_data_715_proteins-Unnamed_75; mbio.03231-22-st003.xlsx-M1wt-IgGwt_24h-Unnamed_11; mbio.03231-22-st003.xlsx-M1wt-M1T108A_24h-Unnamed_11; mbio.03231-22-st003.xlsx-M1wt-M1T108E_24h-Unnamed_11; mbio.03231-22-st003.xlsx-M1wt-IgGwt_12h-Unnamed_10; and 2 more
Genes (615): ABCD3 ABCE1 ABCF2 ACAT1 ACLY ACO2 ADRM1 AGK AHCY AK2 ALAS1 ALB ALDH18A1 ALDOA ALDOC ALYREF ANP32B APRT ARG1 ARGLU1 ARHGDIA ARL6IP4 ATAD3A ATAD3B ATP2A2 ATP5F1A ATP5F1B ATP5F1C ATP5F1D ATP5MF ATP5MG ATP5MK ATP5PB ATP5PO BANF1 BCAP31 BCAS2 BCLAF1 BLMH BSG BTF3 BUB3 C1QBP C1orf35 CACTIN CACYBP CAD CALML5 CALR CALU CANX CAPRIN1 CAPZA1 CAT CBS CBX3 CCAR2 CCDC47 CCT2 CCT3 CCT4 CCT5 CCT6A CCT7 CCT8 CDV3 CFL1 CHCHD3 CHORDC1 CHTOP CKB CKM CLTC CNBP CNN3 COL12A1 COL1A1 COPS3 COX17 COX4I1 COX6B1 COX6C COXFA4 CSE1L CSTB CTTNBP2NL DARS1 DAZAP1 DCD DCTPP1 DDB1 DDOST DDX1 DDX17 DDX18 DDX21 DDX41 DDX46 DDX5 DGCR8 DHX15 DHX9 DNAJA1 DNAJA2 DNAJC19 DNAJC7 DNASE2B DPM1 DROSHA DSC1 DSG1 DSP DSTN DUSP11 DYNC1H1 ECHS1 EEF1B2 EEF1D EEF1G EEF2 EFTUD2 EIF2S1 EIF3A EIF3B EIF3D EIF3F EIF3H EIF3I EIF3L EIF3M EIF4A1 EIF4A3 EIF4G1 EIF4H EIF6 ELAVL1 ELOB ELOC EMD ENO1 ENO3 EPRS1 ERH ERP44 ESD ETFB EWSR1 FABP5 FAF2 FAM133B FAM162A FAR1 FARSA FASN FBL FDX2 FEN1 FGD6 FGFR1OP2 FH FHL2 FKBP3 FKBP4 FLG FLG2 FLNA FUBP1 FUS GANAB GAPDH GART GCN1 GDI2 GLO1 GLUD1 GOLGA3 GOLGB1 GPI GRN GSPT1 GSTO1 GSTP1 GTF2I GTPBP4 H1-10 H1-2 H1-5 H2AC21 H4C1 HADHA HADHB HBA1 HINT1 HMGB1 HMGB2 HMGB3 HNRNPA2B1 HNRNPA3 HNRNPAB HNRNPC HNRNPD HNRNPF HNRNPH1 HNRNPH2 HNRNPK HNRNPL HNRNPM HNRNPR HNRNPU HNRNPUL1 HRNR HSD17B10 HSP90AA1 HSP90B1 HSPA4 HSPA5 HSPA8 HSPA9 HSPB1 HSPD1 HSPE1 HSPH1 IARS1 IDH1 IGF2BP1 ILF2 ILF3 IMMT IMPDH2 IPO5 IRS4 JUP KARS1 KCTD3 KHDRBS1 KHSRP KIF23 KLHDC10 KLHL22 KPLCE KPNA2 KPNB1 KPRP KRT1 KRT10 KRT14 KRT16 KRT17 KRT19 KRT2 KRT3 KRT4 KRT5 KRT6A KRT77 KRT78 KRT80 KRT9 LARP1 LDHA LDHB LGALS7 LMNA LMNB1 LRPPRC LRRC59 LSM14A LUC7L LUC7L2 LUC7L3 MACROH2A1 MACROH2A2 MARCKS MARCKSL1 MAT2A MATR3 MB MCM4 MCM6 MDH1 MDH2 MKRN2 MOB4 MRPL37 MRPL51 MRPS21 MRPS22 MRPS34 MRPS7 MTCL1 MTG2 MTHFD1 MYH2 MYH6 MYH7 MYL11 NAA10 NAA50 NACA NAP1L1 NASP NAT10 NBEAL1 NEDD1 NEDD8 NME1 NOLC1 NONO NOP14 NOP2 NOP56 NOP58 NPM1 NSUN2 NUCLEOLIN NUDC NUDT21 OAT OPA1 OTUB1 P4HB PA2G4 PABPC1 PABPC4 PABPN1 PAICS PARK7 PARP1 PCBP1 PCMT1 PCMTD2 PCNA PDCD5 PDIA3 PDIA4 PDIA6 PFN1 PFN2 PGAM5 PGK1 PHB1 PHB2 PHGDH PHKG2 PHPT1 PKM PKP1 PNN PNP POLDIP3 POSTN PPA1 PPIA PPP2R1A PRDX1 PRDX2 PRDX3 PRDX6 PRKCSH PRKDC PRMT1 PRPF19 PRPF38B PRPF40A PSAT1 PSMA3 PSMA5 PSMA6 PSMB1 PSMB5 PSMB6 PSMC1 PSMC4 PSMC5 PSMC6 PSMD14 PSMD2 PSMD3 PSMD4 PSMD7 PTBP1 PTCHD3 PTGES3 PTMA PUF60 RAB21 RACGAP1 RACK1 RAN RANBP1 RANGAP1 RBBP4 RBBP6 RBM14 RBM25 RBM39 RBX1 RCC2 RCN1 RNPS1 ROCK2 RP9 RPA3 RPL10A RPL11 RPL12 RPL13 RPL13A RPL14 RPL15 RPL17 RPL18 RPL18A RPL19 RPL21 RPL22 RPL23 RPL23A RPL24 RPL27 RPL27A RPL28 RPL29 RPL3 RPL30 RPL31 RPL32 RPL35 RPL35A RPL36 RPL37A RPL38 RPL4 RPL5 RPL6 RPL7 RPL7A RPL8 RPL9 RPLP1 RPLP2 RPN1 RPN2 RPS11 RPS12 RPS13 RPS14 RPS15A RPS16 RPS17 RPS18 RPS19 RPS2 RPS20 RPS21 RPS23 RPS24 RPS25 RPS27 RPS27L RPS28 RPS29 RPS3 RPS3A RPS4X RPS5 RPS6 RPS7 RPS8 RPS9 RPSA RSL1D1 RSRC2 RTN4 RTRAF RUVBL1 RUVBL2 RYR2 S100A11 S100A6 S100A8 S100A9 SAP18 SBSN SCAMP3 SDHA SEC61B SERBP1 SERPINH1 SF3A1 SF3B1 SF3B2 SF3B3 SF3B4 SF3B6 SFN SFPQ SFXN3 SHKBP1 SHMT2 SIKE1 SLC16A1 SLC1A5 SLC25A1 SLC25A10 SLC25A11 SLC25A3 SLC25A4 SLC25A5 SLC25A6 SLIRP SLMAP SND1 SNRNP70 SNRPD1 SNRPD3 SNRPE SNRPF SNU13 SNW1 SOD1 SPECC1 SREK1IP1 SRPRB SRRM1 SRRM2 SRSF1 SRSF10 SRSF11 SRSF3 SRSF7 SRSF9 SSB SSBP1 SSR4 SSRP1 STIP1 STOML2 STRAP STRIP1 STRN STRN3 SUB1 SUCLG1 SUGT1 SUPT16H SYNCRIP TAF6L TAGLN2 TALDO1 TARDBP TBCA TCOF1 TCP1 TECR TFAM TFRC TGM3 THRAP3 TKT TLN1 TMA7 TMED10 TMED2 TMED9 TMPO TMSB10 TOMM7 TOP1 TOP2A TPI1 TPR TRAP1 TRIM28 TRMT10C TTC21B TUBB TUBB2A TUBB3 TUFM TXN TYMS U2AF1 U2SURP UBA1 UBTF UQCRC1 UQCRC2 UQCRH USP48 UTS2 VARS1 VCP VDAC1 VDAC2 VDAC3 VIM WTAP XPO1 XRCC5 XRCC6 XRN2 YARS1 YBX1 YBX3 YTHDF2 YWHAB YWHAE YWHAG YWHAH YWHAQ YWHAZ ZBED4 ZNF318 ZNF646

Column: mbio.03231-22-st003.xlsx-filtered_data_715_proteins-Unnamed_80; mbio.03231-22-st003.xlsx-M1wt-IgGwt_24h-Unnamed_16; mbio.03231-22-st003.xlsx-M1wt-M1T108A_24h-Unnamed_16; mbio.03231-22-st003.xlsx-M1wt-M1T108E_24h-Unnamed_16; mbio.03231-22-st003.xlsx-M1wt-IgGwt_12h-Unnamed_15; and 2 more
Genes (688): ABCD3 ABCE1 ABCF2 ACAT1 ACLY ACO2 ACTA1 ACTG1 ACTN4 ADRM1 AGK AHCY AK2 ALAS1 ALB ALDH18A1 ALDOA ALDOC ALYREF ANP32B ANXA2 APRT ARF3 ARG1 ARGLU1 ARHGDIA ARL6IP4 ATAD3A ATAD3B ATP1A1 ATP2A2 ATP5F1A ATP5F1B ATP5F1C ATP5F1D ATP5MF ATP5MG ATP5MK ATP5PB ATP5PO BANF1 BCAP31 BCAS2 BCLAF1 BLMH BSG BTF3 BUB3 C1QBP C1orf35 CACTIN CACYBP CAD CALML5 CALR CALU CANX CAPRIN1 CAPZA1 CAT CBS CBX3 CCAR2 CCDC47 CCT2 CCT3 CCT4 CCT5 CCT6A CCT7 CCT8 CDK1 CDV3 CFL1 CHCHD3 CHORDC1 CHTOP CKB CKM CLTC CNBP CNN3 COL12A1 COL1A1 COPS3 COX17 COX4I1 COX6B1 COX6C COXFA4 CSE1L CSTB CTPS1 CTTNBP2NL DARS1 DAZAP1 DCD DCTPP1 DDB1 DDOST DDX1 DDX17 DDX18 DDX21 DDX39A DDX3X DDX41 DDX46 DDX5 DGCR8 DHX15 DHX9 DNAJA1 DNAJA2 DNAJC19 DNAJC7 DNASE2B DPM1 DROSHA DSC1 DSG1 DSP DSTN DUSP11 DYNC1H1 DYNLL1 ECHS1 EEF1A1 EEF1B2 EEF1D EEF1G EEF2 EFTUD2 EIF1 EIF1AX EIF2S1 EIF3A EIF3B EIF3C EIF3D EIF3F EIF3H EIF3I EIF3L EIF3M EIF4A1 EIF4A3 EIF4G1 EIF4H EIF5A EIF6 ELAVL1 ELOB ELOC EMD ENO1 ENO3 EPRS1 ERH ERP44 ESD ETFB EWSR1 FABP5 FAF2 FAM133B FAM162A FAR1 FARSA FASN FBL FDX2 FEN1 FGD6 FGFR1OP2 FH FHL2 FKBP3 FKBP4 FLG FLG2 FLNA FUBP1 FUS GANAB GAPDH GART GCN1 GDI2 GLO1 GLUD1 GOLGA3 GOLGB1 GPI GRK6 GRN GSPT1 GSTO1 GSTP1 GTF2I GTPBP4 H1-10 H1-2 H1-4 H1-5 H2AC18 H2AC21 H2AC6 H2AX H2AZ2 H2BC13 H2BC3 H3C1 H4C1 HADHA HADHB HBA1 HBB HDAC1 HINT1 HMGB1 HMGB2 HMGB3 HNRNPA1 HNRNPA2B1 HNRNPA3 HNRNPAB HNRNPC HNRNPD HNRNPF HNRNPH1 HNRNPH2 HNRNPK HNRNPL HNRNPM HNRNPR HNRNPU HNRNPUL1 HRNR HSD17B10 HSP90AA1 HSP90AB1 HSP90B1 HSPA1A HSPA4 HSPA5 HSPA6 HSPA8 HSPA9 HSPB1 HSPD1 HSPE1 HSPH1 IARS1 IDH1 IGF2BP1 IGLL5 ILF2 ILF3 IMMT IMPDH2 ING4 IPO5 IRS4 JUP KARS1 KCTD3 KHDRBS1 KHSRP KIF23 KLHDC10 KLHL22 KPLCE KPNA2 KPNB1 KPRP KRT1 KRT10 KRT14 KRT16 KRT17 KRT19 KRT2 KRT3 KRT4 KRT5 KRT6A KRT74 KRT77 KRT78 KRT80 KRT9 LARP1 LDHA LDHB LGALS7 LMNA LMNB1 LRPPRC LRRC59 LSM14A LUC7L LUC7L2 LUC7L3 MACROH2A1 MACROH2A2 MARCKS MARCKSL1 MAT2A MATR3 MB MCM4 MCM6 MDH1 MDH2 MKRN2 MOB4 MRPL37 MRPL51 MRPS21 MRPS22 MRPS34 MRPS7 MTCL1 MTG2 MTHFD1 MYH2 MYH4 MYH6 MYH7 MYH9 MYL11 MYL6 NAA10 NAA50 NACA NAP1L1 NASP NAT10 NBEAL1 NEDD1 NEDD8 NKAP NME1 NME2 NOLC1 NONO NOP14 NOP2 NOP56 NOP58 NPM1 NSUN2 NUCLEOLIN NUDC NUDT21 OAT OPA1 OTUB1 P4HB PA2G4 PABPC1 PABPC4 PABPN1 PAICS PARK7 PARP1 PCBP1 PCBP2 PCMT1 PCMTD2 PCNA PDCD5 PDIA3 PDIA4 PDIA6 PFN1 PFN2 PGAM1 PGAM5 PGK1 PHB1 PHB2 PHGDH PHKG2 PHPT1 PKM PKP1 PLEC PNN PNP POLDIP3 POSTN PPA1 PPIA PPP2CA PPP2R1A PRDX1 PRDX2 PRDX3 PRDX6 PRKCSH PRKDC PRMT1 PRPF19 PRPF38B PRPF40A PSAT1 PSMA3 PSMA5 PSMA6 PSMA7 PSMB1 PSMB5 PSMB6 PSMC1 PSMC4 PSMC5 PSMC6 PSMD14 PSMD2 PSMD3 PSMD4 PSMD7 PTBP1 PTCHD3 PTGES3 PTMA PUF60 RAB10 RAB1A RAB21 RAB6A RAC1 RACGAP1 RACK1 RAN RANBP1 RANGAP1 RBBP4 RBBP6 RBM14 RBM25 RBM39 RBMX RBX1 RCC2 RCN1 RHOA RNPS1 ROCK2 RP9 RPA3 RPL10 RPL10A RPL11 RPL12 RPL13 RPL13A RPL14 RPL15 RPL17 RPL18 RPL18A RPL19 RPL21 RPL22 RPL23 RPL23A RPL24 RPL26 RPL27 RPL27A RPL28 RPL29 RPL3 RPL30 RPL31 RPL32 RPL35 RPL35A RPL36 RPL36AL RPL37A RPL38 RPL39 RPL4 RPL5 RPL6 RPL7 RPL7A RPL8 RPL9 RPLP0 RPLP1 RPLP2 RPN1 RPN2 RPS10 RPS11 RPS12 RPS13 RPS14 RPS15A RPS16 RPS17 RPS18 RPS19 RPS2 RPS20 RPS21 RPS23 RPS24 RPS25 RPS26 RPS27 RPS27A RPS27L RPS28 RPS29 RPS3 RPS3A RPS4X RPS5 RPS6 RPS7 RPS8 RPS9 RPSA RSL1D1 RSRC2 RTN4 RTRAF RUVBL1 RUVBL2 RYR2 S100A11 S100A6 S100A8 S100A9 SAFB SAP18 SBSN SCAMP3 SDHA SEC61A1 SEC61B SERBP1 SERPINH1 SET SF3A1 SF3B1 SF3B2 SF3B3 SF3B4 SF3B6 SFN SFPQ SFXN3 SHKBP1 SHMT2 SIKE1 SLC16A1 SLC1A5 SLC25A1 SLC25A10 SLC25A11 SLC25A12 SLC25A3 SLC25A4 SLC25A5 SLC25A6 SLIRP SLMAP SMARCA5 SND1 SNRNP70 SNRPB SNRPD1 SNRPD3 SNRPE SNRPF SNU13 SNW1 SOD1 SPECC1 SREK1IP1 SRPRB SRRM1 SRRM2 SRSF1 SRSF10 SRSF11 SRSF3 SRSF6 SRSF7 SRSF9 SSB SSBP1 SSR4 SSRP1 STIP1 STK26 STMN1 STOML2 STRAP STRIP1 STRN STRN3 SUB1 SUCLG1 SUGT1 SUMO2 SUPT16H SYNCRIP TAF6L TAGLN2 TALDO1 TARDBP TBCA TCOF1 TCP1 TECR TFAM TFRC TGM3 THRAP3 TIMM23 TKT TLN1 TMA7 TMED10 TMED2 TMED9 TMPO TMSB10 TOMM7 TOP1 TOP2A TPI1 TPM3 TPR TRAP1 TRIM28 TRMT10C TTC21B TUBA1C TUBB TUBB2A TUBB3 TUBB4B TUFM TXN TYMS U2AF1 U2SURP UBA1 UBE2N UBTF UQCRC1 UQCRC2 UQCRH USP48 UTS2 VARS1 VCP VDAC1 VDAC2 VDAC3 VIM WTAP XPO1 XRCC5 XRCC6 XRN2 YARS1 YBX1 YBX3 YTHDF2 YWHAB YWHAE YWHAG YWHAH YWHAQ YWHAZ ZBED4 ZNF318 ZNF646

Column: mbio.03231-22-st003.xlsx-selection_Fig6A-Gene_names
Genes (8): FGFR1OP2 MOB4 PPP2R1A SIKE1 SLMAP STRIP1 STRN STRN3

Column: mbio.03231-22-st003.xlsx-selection_Fig6A-first_gene_name
Genes (9): FGFR1OP2 MOB4 PPP2R1A SIKE1 SLMAP STK26 STRIP1 STRN STRN3

Column: mbio.03231-22-st003.xlsx-M1wt-IgGwt_24h-Unnamed_7; mbio.03231-22-st003.xlsx-M1wt-M1T108A_24h-Unnamed_7; mbio.03231-22-st003.xlsx-M1wt-M1T108E_24h-Unnamed_7
Genes (7): FGFR1OP2 MOB4 PPP2R1A SIKE1 SLMAP STRN STRN3
